Paper: PMC6538656
Source: Rummagene, which extracts columns of genes from supplementary tables. Genes are given as human symbols even where the study used another organism, and not in the table's order.

Column: 41419_2019_1651_MOESM1_ESM.docx-0-Increase
Caption: was determined by western blot analysis and validated by qPCR with MT-1 isoforms (Fig. **S1**)  Supplementary materials
Genes (38): ABHD4, AKR1B10, ANXA1, BBOX1, CRYAB, CTH, CXCL8, CYP1A1, CYP4F11, DNAH14, FBXO25, GPR63, HKDC1, HMOX1, HPD, HSPA1A, KYNU, LRRFIP1, MAP1B, MAP2, METTL15, MT1A, MT1B, MT1E, MT1F, MT1G, MT1H, MT1M, MT1X, MT2A, NCF2, NQO2, SEL1L3, SLC7A11, TRIM51, TSPYL1, ZC3H12C, ZNF701

Column: 41419_2019_1651_MOESM1_ESM.docx-0-Increase_3
Caption: was determined by western blot analysis and validated by qPCR with MT-1 isoforms (Fig. **S1**)  Supplementary materials
Genes (47): ABCF2, ANKRA2, BHMT, C1QTNF9B, C2orf76, CAPN2, COX7B, DIAPH2, DISP1, FBXO33, FJX1, FRG1, GABARAPL1, GCLM, GLA, GMEB1, GOLGA6A, GULP1, H1-3, H2BC17, HBG1, HBG2, HSPA4L, HSPA6, IRAK1BP1, MT4, MTERF1, MYEOV, NCR3LG1, NOP16, PGD, PUM3, RBMY1A1, RIC8A, RIOX1, RPL36A, SSX1, TAS2R43, UBR4, UGT2B7, UTP3, YRDC, ZBTB10, ZNF14, ZNF17, ZNF607, ZNF844

Column: 41419_2019_1651_MOESM1_ESM.docx-0-Decrease; 41419_2019_1651_MOESM1_ESM.docx-0-Decrease_1
Caption: was determined by western blot analysis and validated by qPCR with MT-1 isoforms (Fig. **S1**)  Supplementary materials
Genes (33): ASAH2, BCAS1, CDC42EP3, CFHR2, CSNK1A1L, CST8, CWH43, CYP3A7, EGR1, EYS, FOXO3, GAGE12C, GAGE12J, IFNA10, IFNA8, OR2T27, OR4D10, OR6B2, PLA2G4A, PLPPR1, POTEC, PROM1, SERPINA7, SLC1A3, SLC38A11, SLC9B1, SPINK1, TGFB2, TRIM51, USP17L2, ZNF474, ZNF479, ZNF578

Column: 41419_2019_1651_MOESM1_ESM.docx-6-Gene_name
Caption: was determined by western blot analysis and validated by qPCR with MT-1 isoforms (Fig. **S1**)  Supplementary materials
Genes (5): GAPDH, MT1G, MT1H, MT1M, MYT1
